Paper: PMC9765451
Gene lists read by software from the paper's tables and supplementary files (Rummagene). Names were converted to human gene symbols, whatever the organism studied; row order is not kept.

Column: msystems.00417-22-s0001.xlsx-Supp_table_1-Unnamed_1
Genes (6): C6, C5, C4A, C3, CD1A, C2
